Paper: PMC6267906
Gene lists read by software from the paper's tables and supplementary files (Rummagene). Names were converted to human gene symbols, whatever the organism studied; row order is not kept.

Column: 12870_2018_Article_1517.nxml--Sub-Population_Groups
Caption: likely number of subpopulations among the 189 genotypes was conducted with STRUCTURE software using **3**  Countries of origin for the 189 genotypes arranged by sub-population group as determined by the STRUCTURE analysis using 32,453 SNPsG1G2G3G4G5G6G7
Genes (6): GPANK1 PRB3 BAG6 MSH5 C6orf47 CLIC1
